Gene lists read by software from the paper's tables and supplementary files (Rummagene). Names were converted to human gene symbols, whatever the organism studied; row order is not kept.

Genes (2063): SNCAIP, USP13, RHPN1, CLDN18, APMAP, PTCHD4, CASP10, C8orf34, NALF1, CFAP91, GOLGA6L2, SYT3, LRTM1, TSPY1, IL1RN, CETN1, GAGE1, CYB5R5, H4C4, NT5E, SPP1, LHX2, WHRN, RGS9BP, KLRD1, DDX3Y, SLC6A15, ADAMTS5, ZNF362, IKZF1, GINS2, H3-4, PRR32, SULT2A1, TCTN2, CNST, CHAF1B, ARHGAP23, CRHR2, MANEAL, MASP2, PLXNB3, MRGPRF, CASP3, TTC39A, SIPA1L1, MKI67, KIAA1210, CLRN1, GBA3, CREBBP, GPR15, CFAP58, ATP23, MAGT1, PLXND1, CEACAM1, RRAGC, TMEM8B, SFT2D3, AGAP3, RHOB, CBLB, SLC13A3, CD164, TIMP3, GYPB, GPAT4, ZNF33B, TCP11L2, RGMB, G3BP2, TBX1, MCF2, MGAT5, GALR3, TTC7A, CCDC14, POC1A, TRAPPC2L, TMEM178B, CDT1, CBLN1, CDC20, GPATCH2L, ATAD3B, CCDC15, NDUFB10, PHF20L1, EML2, ENTPD3, GAN, AURKB, PPFIA3, VSTM2A, RBAK, KCNH7, HORMAD2, PI3, STEAP3, SLC4A9, PROP1, RGS5, CADPS, PRND, HAUS2, DSTN, WAC, VEPH1, AGBL4, RPL35A, ST6GALNAC2, SPINK13, SVEP1, ADRA1D, MGAT4C, GNB1L, ATP2A2, LMTK2, DIRAS1, DIS3, CWF19L2, TNFRSF12A, PTGIS, HEXA, LCP2, NXF3, RAB3C, RUBCNL, PRSS3, SLC22A4, SERPINB9, ADGRL3, FBXW2, PRICKLE2, MRPS12, CPEB2, CD69, GRM5, ZWINT, RASSF3, FASLG, TDRD6, TP63, MBD3L1, ACACA, SMARCA1, RPF1, GLYAT, KHSRP, NF1, DOCK10, SIRT4, PDE7A, CR1, CTNND2, TTC36, ZDHHC14, BCAM, GLTPD2, SH3RF3, GNG4, SIVA1, MYL2, RNF144B, HS3ST6, ERBB4, UCN, APBB1IP, ADD2, HOXA10, TBC1D22B, C1orf56, PERM1, IKZF4, GLYR1, NMRK1, DPP4, P3H2, PCDH7, COL1A1, GRAMD1A, KCNB1, TRAIP, KPNA5, DMAC2, HES6, NALCN, MED14, SENP5, TSC22D1, NLGN4Y, PADI4, METTL14, URGCP, CDC42SE1, KCTD17, GNA11, HAUS8, EFHC2, KCNH1, CCDC7, OGT, NDUFA2, ZNF618, SPRR3, DNAAF8, CRISP1, GALNT3, STARD9, ARL9, CD1B, SOCS2, SNRPD1, DECR2, CITED2, TGFB1I1, CLDN19, NUSAP1, CD5, CTLA4, ANGPT2, DNAH7, PITPNM2, APOA2, THY1, DDX28, GPR137C, DNAH2, TAGLN, INO80C, MTFR2, DNAJB12, POU3F1, WIF1, ACOT11, ZNF891, GPR6, ZFTA, ATP6V0A4, C2orf92, MAP4K2, SPIN4, MYO7B, RBM26, GABRA1, MFAP3L, FCRL2, DNASE1, LSMEM1, ADAMTS6, CARD8, SPDL1, QTGAL, SEC24D, PGAP1, PID1, SMCO1, SLCO1B3, MTMR7, USP48, CNGA4, DLX4, WNK3, FCRLB, AK1, SLC2A4RG, RHOJ, CD48, SPPL3, KIF19, PXT1, SPON1, PDLIM5, CCDC124, DOP1A, NCAPH, NPHP3, SLC7A2, RIMS4, HCAR3, IL1RAP, KREMEN1, GAL3ST3, NAV3, LAMC3, IGFBP7, LAMA1, SYNE1, DEFA4, TMEM178A, PPM1K, AVL9, PDE8A, EDNRB, ASXL2, SPTBN1, ADGRE3, SMU1, CAPN9, PRCP, KRT25, NETO2, SEC22C, HECTD4, HPSE, FNBP1, CDC45, TOGARAM2, ANXA10, INSR, ASIC1, ZNF664, DYNC1I1, PIK3CG, POLR2J2, PPIL2, FBRSL1, ECT2, C12orf42, NEK2, MYO1A, CD177, COXFA4L3, COL4A3, PDE3A, PRKACG, CXCL14, DUSP1, SLC38A1, TUNAR, KCNU1, MYL10, QRICH2, EPN1, NPY2R, TNFRSF10C, BST1, KCNG4, SCRG1, CFC1, EPB42, PTGIR, FAM3C, DNAH10, CYP2R1, FGF7, TOMM22, GPC2, GBP2, KIF6, C21orf58, ROBO2, ARPP21, ZNF407, EHD4, ANHX, GCNT3, NAA30, TSPAN10, PDE4B, RUNDC3B, STK24, SLAMF8, TMEM106A, AURKAIP1, GIT2, VIRMA, BSPRY, KCNN2, CA1, CD59, TENT5B, ITIH4, ADH6, CEMP1, DGKK, KLHL10, TBC1D1, MSI2, PIP5K1A, NGFR, RBP3, GRB14, APOBEC3B, MYO7A, ARHGEF12, KIR2DL4, CCNB2, OMD, ARRDC1, ACSM1, DNMT3A, SLC16A1, NREP, RBM33, NPAS1, GDF15, TTK, MYO5A, AIPL1, KLHL20, HPX, SLC35G2, WDR72, RNF31, PLEKHB1, ADORA3, TMEM119, ZNF536, SEC61B, CLEC2B, DLL1, FARP2, NAV2, WIZ, ASB4, PTP4A3, ZMYM2, C5orf22, PKHD1, BDH1, ZC3H12B, ERGIC2, FGD2, RECQL4, SENP2, KRT13, KCNT1, CA8, ZFPM1, GAD2, AMT, SLC20A2, MYBBP1A, GP2, CDH1, PAPOLB, N4BP2L2, UBN2, ZCCHC2, RALGPS1, CIMIP2B, RPAIN, NRG1, MED28, FOXO3, NACAD, ZCWPW2, CES4A, ALOX15B, PERP, PPP4R3A, STRIP2, CHST6, KIF20B, RIT1, PROM2, IRF6, GPR68, COL4A6, ELMOD2, SCARA5, TTC22, FMNL1, CSN1S1, PTMS, CEPT1, KLHL6, B4GALT1, WDR27, DZIP1L, CIAPIN1, GFAP, ADGRG6, GAMT, SLC26A3, CAPN15, FBXO24, PYCR3, NME7, NR4A1, ZNF668, ATF5, LPCAT1, ANKRD18A, DDX42, ARTN, P4HA1, TRIM3, IRAG1, YBX1, PEG3, CDK5RAP2, BATF3, TAF6L, NOXA1, SPX, STON2, PLEKHA8, FAF1, RAD18, MELK, OTULINL, ARAP3, MILR1, PNLIP, HTR1A, STAP1, CDC14A, STPG1, ACTN3, RGS12, RPS16, NTRK3, BCAT1, CAPN3, PTGS1, NIPAL4, INHA, IL7R, AP2A1, OLFML2A, ACVRL1, CKAP2, CDH7, DNASE1L2, NPM1, EHBP1L1, BUB3, TBL1X, STUM, EIF2S2, HOXC9, GREB1L, HSPD1, DKKL1, APOBEC4, CCN1, LRRC17, ATP6V1C2, IL17RA, CDH2, GYPA, KCNN3, IGFBP5, AP1AR, KLF12, KLHL28, RASAL2, PROK2, PTPRO, KCNIP2, NDE1, PCDHGA3, GIPC2, BTN2A1, PYM1, SH2D3C, SPAG17, GLUD2, SLC6A20, MC2R, SERPIND1, TNS3, FAM229A, THBD, WLS, E2F2, P2RX3, SIGLEC8, EPHA6, GPR84, TMEM259, AOPEP, ATP4A, KLHDC1, ADGRD2, CENPN, TRDN, CASTOR2, PMP22, PRSS12, FAXC, GALNT10, PRODH2, PLPPR2, KRTAP2-1, CNR1, ALPG, SRCIN1, PRB1, GUCY1B1, SREK1, PROSER3, PLA2G6, ATP5F1A, POU2AF1, ZNF474, GRIN2B, CYP4B1, EGF, DOCK7, BUB1B, NKAPL, PRKCE, CIB3, NKAIN3, SLC23A1, KLHL4, PFDN4, SGIP1, DTYMK, IPO11, FUT6, CPSF6, FAIM2, TUG1, TNF, ASRGL1, PPFIA2, DNHD1, ABCB4, ZNF385B, TMEM120B, RREB1, ANXA1, FCAMR, CD40LG, FLRT3, TRPM1, CACUL1, ACSBG2, MASP1, TLL2, SAG, DKK3, METTL9, RDH13, ISG20L2, GRAPL, CTDSPL, STMN1, ANLN, HHATL, RNF32, PRPF18, GIMAP5, FIGN, CEACAM8, BAG5, RAD51D, NLRP14, BICC1, ZNF732, ARHGAP31, FAAP20, EXD3, FAM184A, C5orf63, ST8SIA4, EP400, PPP4R3C, TAMM41, GUCY1A1, THAP2, CATSPERT, TFAP2B, GFI1B, C8orf88, PHF20, COX5B, VXN, TIMD4, HELZ2, CCDC198, RRP7A, HOXB7, KCND3, EPB41L4B, CTNNB1, XRCC6, PRKCG, TIMM17A, OLFM3, PARD6B, NFX1, ITLN1, CPAP, CCDC117, TAGAP, IL6ST, TMPRSS11E, ZNF551, HYCC1, SKA1, PTBP3, KCTD1, GPRIN3, RBM12B, DNASE1L3, KRTAP1-3, RAB7A, SLC26A1, CCDC110, ELOVL2, TUSC3, RAB42, ATP5F1D, CYTIP, NR1I3, MACC1, LGALS1, PIP5KL1, LAMB4, HSF2, GPR83, NSUN4, RAB3D, CHD5, PRKG1, APOH, CDK1, ARID3A, UNC5A, RFC2, HAS1, KLKB1, ADAMTS19, RAB3B, PRPS2, CREB3L2, ZNF75D, STING1, PITHD1, ASCL2, POU2F1, FCN2, DUSP18, ZFYVE16, CFAP57, NR5A2, HOXB6, PFKFB2, SEZ6L, FGF3, ANP32A, ELP6, HAL, CCNA1, DYNLT5, KRT27, APCDD1, RIOK3, CC2D1A, CENPW, PDE4D, CYP3A4, CCDC85A, TSHR, SPC25, FAM216A, NAA15, CFAP410, SMIM24, BRF1, CYRIB, ANXA2, FETUB, NMNAT2, POLM, PRPSAP1, TMC6, OSBPL6, SLAIN1, SPINT3, ERO1B, NPVF, RAPGEF6, IDO1, SYNJ1, BCL2L13, ZNF354A, PIEZO2, OR10A3, KIF23, ARMC9, SLF2, ENTPD6, SFN, CCDC78, DMD, TRAFD1, CSTL1, PPP3CC, TNFRSF11B, SMPDL3B, CNMD, KCNH6, ZNF814, FUT9, KLHDC8A, C5AR2, HINT3, SPC24, SHANK1, DDAH1, FCN3, SLX4, DLX6, FGFR1OP2, CPA6, GABRA5, TMC7, BCO2, DTL, ACKR3, ALDOB, LYPD6, GLIPR1, GTSE1, ITGB2, ST18, IRGM, CLASP2, TANC1, ZCWPW1, SLC25A35, PLXNA4, SLC22A11, TMEM106C, FCRL3, NPL, ASB10, SERP1, HNRNPH1, CALHM2, POLA2, AP3B2, DEPDC1, CES3, NCAPH2, SLC5A2, DNAH1, ELAVL2, EMP1, ABCC9, RHBDL3, ARID4B, LATS1, HOPX, TPD52L1, BICD2, HECW2, DCUN1D5, ADRA1A, AAMDC, SP2, SMCP, GPD2, CD1A, RYR3, COL4A4, GFM1, HGSNAT, FERMT3, PKP2, TRIM9, JAM3, STC2, B3GNT7, PAX8, GRP, SHANK3, EXOSC3, ZFX, CCDC3, AMFR, SLX9, MICAL2, AURKA, RALGDS, SHISA8, INF2, NLRP12, ANKH, RIMKLB, FRZB, HCN2, SNX11, FAM76B, AKIRIN2, MARCKS, NAMPT, ZNF385D, CENPE, ZNF644, FAM120C, ZNF517, ETNK2, RRBP1, ABCG8, NMU, APBA2, SEMG1, DTX3, WNT6, SSTR2, ANKLE1, ZBED3, EYA3, DECR1, VWA3A, PALMD, RMC1, FBXO27, GUCY2C, SMOX, ZFP41, LHFPL6, SFXN5, PI4K2A, S100A8, PMM1, HPDL, GIPR, NFYB, DLGAP5, SH3BP2, IL17A, ZBTB20, IL12B, C3orf52, INHBB, ZBTB33, CCDC17, ASPH, PWWP2A, LHX4, SYNPO2, ESPNL, AP4B1, CLIC5, RHAG, ABCC4, INTS10, CDCA7L, TMEM190, UBIAD1, NFE2L3, CTIF, SCEL, DEUP1, IRGC, SLC9B2, AVIL, MECOM, SNRPE, SLC27A5, PTPN21, GTF2H1, RASSF2, ALDH1L2, KIF27, LHFPL5, RGS22, MPDZ, HTRA4, DNAH11, PENK, NFIX, CENPK, RHOBTB3, PHLDA2, SCD5, CNTD1, ARHGAP19, CDCA2, ADAM12, TAS2R8, PRLR, TDRD10, GRIA1, NISCH, CHI3L2, GDF2, C3orf62, LRP5, MYO1D, ITGA7, ERGIC3, GINS1, TPP1, FCF1, ALPL, ACP3, KCTD2, PPARD, STX2, CCSAP, ZNF697, SCN7A, JAKMIP1, METAP1D, ZNF789, SCML1, SOX5, EPM2A, SLFNL1, ZNF273, TSPOAP1, GRIK3, MOG, CDKN3, DENND1B, HJURP, SPG11, CSMD2, CATSPERD, FZD7, DRD3, CCDC57, DLG1, ANKDD1A, COL9A1, PATJ, TEX19, EXOC3L4, TTLL9, RASGRP3, BTNL3, CAMKMT, MORC1, RABGEF1, PLA2G7, NECTIN1, CCNB1, DBF4B, PACRG, C2CD2L, CDH19, CDC20B, KLRC3, GRIA4, BACH2, SDC3, PGP, GBP1, CTNS, KIF5A, NATD1, FUS, FGF1, WSB2, FILIP1, TRAF3IP3, BNIP3, PDGFB, KLF9, SNTB1, TUBG1, LRRC63, TYRP1, MYOD1, SPRR1A, DDC, COPA, CNTROB, ANKRD26, SYT1, BEST4, CBX5, BRS3, PDK3, SLC35E4, FGF22, SAMD4A, TIMP2, MAGED2, PLCG2, ERLEC1, C1orf21, DLK2, ZNRF1, NHLH2, GALNT1, CPN2, DLGAP4, TSPAN9, GSC2, CXXC4, WDR97, SUSD2, KCNJ15, AOX1, ANKFN1, NLGN4X, CFAP73, ITPRID1, KCTD15, SLC2A5, CAB39L, SLC2A3, ATP5MF, ORAI2, MAPT, GUK1, KDM4B, FOXP2, FNDC3A, ZFP64, ABHD2, KLK2, MAP3K11, HDAC8, BTG3, CEACAM5, MAX, CRISP2, LIMK1, ACACB, HRK, ARHGAP6, TRIQK, DRC7, A1CF, TMEM225B, TSPAN11, FABP3, KRT81, SLC34A2, CLU, AMBP, C1orf53, ASPN, RBM20, LTK, RAET1E, GPC3, EXOSC1, MYO3B, DACH1, SRGN, PPP6R2, ADAMTS9, TMEM270, TMEM50B, ZMAT1, DPP7, GSTT1, EFNA2, MTHFR, CD84, RABGAP1L, MMD, ARMC2, RFTN2, CALD1, ERLIN2, TUBGCP6, UBE2J1, NDUFC1, SLC5A3, LRCH3, ATP2B3, CFAP221, KLHL14, FCN1, CCDC150, CBARP, RAB21, ITGB1, TAF4B, HOXC6, AHNAK, SLC45A1, MMP14, NENF, C14orf132, MAGI3, ISM1, SULT1E1, TNRC18, KIAA1217, SHANK2, CSN2, SUGP1, KCNC3, LCK, TLK1, EEF2KMT, FRMD3, ERCC6L, PLCH2, EPX, RS1, SPRR2B, XIRP2, SERPINB2, DEFB124, ADAMTSL3, HMMR, NPR3, RARB, SCARB2, KALRN, ZFAND5, SLC30A6, ADAMTS2, TMPO, BACH1, AP2A2, NRXN1, DYNC1LI2, NEK10, ADAM8, AQP4, ZNF614, EBF1, FXYD1, SNED1, GABRG3, COCH, HRC, ALB, CRLF2, CSPG4, UPK1B, COL15A1, CYBRD1, DNAH3, DCBLD2, MAGEA8, CCR1, PSMD5, NRXN3, C2CD4B, KNL1, LGR5, ACSM2A, DNAH9, OIP5, RCBTB1, NUP54, FAM204A, TRADD, H4C7, CTSZ, GIMAP1, THOC7, TM9SF1, CELSR1, CENPU, ZBTB7A, HAMP, RPS6KA3, IL37, FANCA, RND1, MYO1G, SUN5, ANKS1B, TMEM200B, ST6GAL1, ZSCAN12, SYT12, PALM3, APLP2, VN1R3, PTPN11, TBX3, CAPZA1, ABCA8, ARG1, CHD7, BBS4, ZNF81, MTRF1, MCTS1, CXCR4, TNK2, UBA2, NUP50, SRC, MTHFD2L, ZBTB21, MCM3AP, CALCA, KIAA2012, TTC21A, PTTG1, ISLR, MDN1, H1-5, MAST2, SEZ6L2, DCAF13, HAPSTR1, PBK, RRM2, HMCN1, ZNF641, TPX2, CLEC4C, ARHGAP26, CCDC171, ZNF608, RHD, SPHK2, ZDHHC22, HRH3, ST8SIA5, ASPM, BTNL9, TMCC2, HPCA, TYMS, ABCG5, CCAR1, CRHBP, ITFG1, LYNX1, NUF2, PCDHB7, CPNE8, OPRPN, HLA-DOA, L3HYPDH, ALKBH7, BRCA2, GFRA2, CDCA5, CD207, GH2, TADA3, KCNE4, DRC11, MALSU1, MS4A6A, PRR11, AKR1A1, TTLL5, UBR4, CDKN1C, PHYKPL, CLEC12B, N4BP2L1, ZIC5, CES5A, INS, CIRBP, SLA2, FRRS1L, SGO2, MSX2, NOS1AP, TEX30, FBLN1, HECTD2, DUOX2, TGFB1, TKTL1, CCNL2, RASSF4, GNG11, PRKCA, WNK4, ASGR1, EPO, TBXA2R, ELF2, CDH24, ZCCHC3, RASL10A, NFASC, ERG, RIMKLA, HYLS1, CD28, FBXW12, SFMBT2, CDC42EP2, ULK2, TMC8, KCNC2, PDGFA, TWIST2, SPTBN5, GSX1, AKT3, DNAI1, CANX, PIF1, GASK1B, CDH6, NUP188, TACR1, CNBD2, DOCK5, HELQ, MICALL2, EZH2, PLK4, HPCAL4, SCUBE2, INTU, PPIH, USH1C, LRP1B, NR0B1, POPDC1, ACTN2, EDN1, FIBCD1, NDUFA10, ABRA, CMIP, VAMP1, PPP2R2C, RTP3, FBXW10B, WNT16, SPIB, H3C7, RIN3, CYTH4, TM4SF20, MUC5B, CHAC2, TAF13, CWH43, CCDC70, SLC25A37, PAPPA2, ZIC1, PLA1A, BUB1, KLHL1, DBF4, CLTA, CAMSAP1, DLEC1, FBXL13, TCAF1, RHBDD1, GGN, SLC13A5, EVC2, CASP12, EPPK1, CEMIP2, CHPT1, C2CD4A, VIP, DOCK2, SEC16B, TTC17, THSD4, PLK3, NKTR, CHRNA4, SLC12A3, DPYSL4, AEBP1, RPLP1, ANK2, B3GNT5, TIE1, BCAS4, RFC5, CDY1, TMEM219, CFAP157, PCDHGC4, KIF20A, TIAM2, PPOX, DDX17, MROH2A, PDXK, BCAP29, HSD11B1L, SLC10A2, ARL4C, ETHE1, KSR1, DEFA6, CLK4, FXYD4, SPRED2, EFHC1, ATP6V0E1, RHOF, SLC2A8, ACSL6, ANKUB1, CEP152, OTOS, HRG, DAAM1, TBC1D12, ROBO4, RBFOX2, PDK1, PNPLA3, TACC3, COA7, LSAMP, ACHE, SPNS2, ZFP90, WIPF1, BMAL2, ZNF510, ABCA1, HELLS, TONSL, PKNOX1, CEP55, UAP1L1, PAK3, SLC22A7, EML6, NR1H4, QTRT1, RECK, ARHGEF40, C15orf61, DAB2, KIF14, CNIH4, VDR, DAZL, IAH1, SMC4, BRK1, INSIG1, KCNJ5, ST6GALNAC4, RBL1, ADAT2, HACD4, HPS1, FOS, FLYWCH1, MYCT1, OR1C1, SLC25A29, SERHL2, GPRASP1, KNDC1, H2BC21, DPP10, VPS18, TATDN2, BICD1, GALNT13, BMP5, ZNF775, PLCD3, GFRA1, IQCN, ACVR1B, RNF17, PHF21B, NECTIN4, KDM4C, BCAR1, EXOC7, H2AZ1, RBFOX1, GRK6, METTL15, LRRC39, BEST3, IGF2BP3, ARHGEF39, MROH7, UBQLNL, EGR4, ZNF844, E2F7, LILRB1, HBB, TMPRSS6, ANKRD22, NRL, M1AP, ZNF382, CHAC1, CCDC40, MAF, PGLYRP4, FBXL14, ZNF154, CDKN2A, BMP6, ZC2HC1B, ZNF404, GRID1, KLF4, TESC, TRIM4, LDLRAD4, RDH8, PIGV, ANKRD23, CST11, FREM1, GBX2, ANKAR, PRR35, SLC5A1, RAD51, BBIP1, DHFR, DPY19L1, NPIPA1, RARS2, ALG14, TMEM163, GJA1, PIP5K1B, RAB3IL1, NOX1, UNC13D, KAT6B, SPINK2, CDR2L, CHCT1, IGFN1, FOXF1, KLF15, LACTB2, LRP1, PPA1, NR4A2, CATSPERB, LMO2, DIAPH3, NCALD, TFPI, CALB1, MGA, CHRM3, JAG1, ANGPTL6, MTF2, ERICH4, DNAJC21, TFB2M, GPR82, TRMT2B, ITCH, APOL4, USP6NL, DBN1, CAPS2, OR1G1, NCAPG, PDGFD, AIF1, HSD17B2, ATF3, BARX2, PAX7, SKAP2, HIPK3, MDM2, MOCS1, BAGE, VNN1, ARSB, INTS3, FGD3, SOX10, ICE2, XCR1, CCDC88C, PDGFRA, DDX6, DUSP19, MTERF4, TEF, EIF4EBP2, RIMOC1, ICOSLG, FANCI, DNAAF1, GRK5, CCDC13, MUC5AC, ADAM18, WNT4, SLCO1A2, CENPI, MTURN, CACNG8, LTBP4, SPICE1, ICA1L, PGBD4, FAXDC2, CGAS, HIF3A, DSG4, GATA1, SIK1, GPR135, ATF6, SLURP1, WDR41, AHDC1, ABCB9, HGF, KPNA2, FCGBP, SCN8A, MAD2L1, RAB4A, RBMS3, HSPB8, GLI4, TCF3, ESCO2, PRR29, SCARB1, PABPC1, DCAF4L2, CFAP44, CCDC177, CROCC, LRRC25, DGAT2, C11orf87, CENPF, ADAMTSL4, DNM2, NR5A1, IGF1R, KIF15, VMA21, USP2, CYTH3, SGCD, CDC25A, SRRT, ITPR2, COX7B2, CLEC4E, RAB36, ZNF160, GAS2L3, CD19, SV2B, OR51E2, LDLR, TRIM10, TROAP, LIPG, AMER3, IGSF3, L2HGDH, HNRNPA1, MTAP, DMAC2L, AGAP6, TMED3, SH3GL3, COX11, HIC2, PTGER3, SCARA3, CIITA, NOL10, BLTP2, COL4A1, RGS10, STS, ARFGEF3, BCAT2, NLRP8, LRTM3, MZF1, KCNIP4, ADRB3, PPEF1, SMPD3, ATP10B, ROPN1L, DNAAF2, CLCN2, SLC25A53, HVCN1, TAAR5, ONECUT2, IREB2, ROCK1, ITGB1BP1, ABTB3, SLC35B3, ZNF460, IFT46, DNAJB13, C15orf40, CSF3R, ROR2, DENND10, FAM135A, HEATR3, TTBK2, DYNLT2, TRAF1, ZNF79, PMS1, GAST, TMEM170A, EPHA3, MTHFD2, SERPINC1, HSD17B14, AVPR1A, MBTPS2, SH3TC2, YPEL1, KLF8, BEND2, AFDN, SLC22A23, CAPN6, KRT16, MAN1A2, DSCC1, ZNF704, TMEM232, ACE, POLE2, ROR1, VPS37D, THEM5, POLH, SYNCRIP, ARF6, UNC5C, SCNN1G, PHLDB1, SESN3, KCP, RGCC, TEX26, CHST1, CCDC172, ITGA5, TMIE, PDE5A, FOSB, PRDM4, EGFL6, RESF1, ARMCX4, DNAJC17, LEMD1, EYA1, KNG1, ANK1, TMEM209, WNT9A, CPLX2, BCL11B, ARSD, SNRPG, ZNF875, OTUD7A, ANK3, PHF19, CEP78, RAP1GAP, ANKRD40CL, CD300A, MRAP, NDST4, SHISA4, ZNF175, SPOCD1, NAB1, TSC22D2, FREM3, PIGR, MYF5, AKNAD1, TCN1, RRP12, PCDHA10, TRPV6, CYLD, EPS8L2, NSFL1C, SLC29A1, NLRP11, ZBTB8B, SDC1, RBBP6, HFE, L3MBTL1, CEP128, ELK1, DYNC1H1, INSC, RHOT2, ADH1B, ZNF488, CREBZF, COMMD6, TBC1D30, GSKIP, ALS2, PGAM2, CLEC4A, VN1R1, CD86, RNASE1, FAM199X, UBA1, STEAP4, SYMPK, STXBP5L, PTPRA, RALA, ADA, KYAT1, WDR86, FAM20C, NOP16, PLK5, SERINC2, FANCB, NTN5, PTPRC, KRT1, BCL6B, LDHC, PDCD1LG2, HIF1A, AMPH, SLC9A2, SLC16A5, NAPRT, C6orf58, FCHSD1, C9orf85, TGIF1, TRIM6, TOP2A, BEND7, TSTD2, ZSCAN4, PDZD7, MRPS18C, SALL1, SLC25A27, RNASE6, TTYH2, TRABD2A, PIK3R4, CFAP97, ARMH1, FGA, ZNF496, CHRNA1, SLC7A8, TAS1R1, FAM111A, SLC16A10, ST3GAL1, MIS18A, TTL, WDR53, CNPY4, PLA2G2F, G0S2, ALDH3B1, RCHY1, KIF5C, SOX6, ZNF440, PTGER1, OXR1, DEPDC1B, ATXN1, GP6, AGXT, PMFBP1, RNF34, IRS1, SP5, TPM4, RACGAP1, FANCM, PPP1R12B, SENP7, DOK1, LANCL2, GRIA3, DOK5, CPLX3, CFAP100, SNRNP200, GRID2, SPATA22, PIK3AP1, DNAI2, S100B, UBL4B, ZNF333, HBQ1, MUC17, SCARF2, PAG1, BCL2L14, POU2F2, TFRC, RAD52, ATG9B, SYT16, PCLAF, WFS1, NCF4, HAS2, TNNT2, RMI2, CCDC28B, CSRNP3, TTLL6, P2RY12, DLK1, LCN6, MBLAC2, PRDM1, HNMT, EHD3, PARG, EFCAB6, LGI4, PCED1A, HDAC6, HRCT1, NEK9, TNIK, ARGLU1, DIP2A, ABI3BP, SP100, KIFC3, CRAT, PRIMA1, ZKSCAN5, CLCN4, TICRR, KIF13A, IMPG1, PCCA, CFAP46, MAGEB1
Column: mmc1.xlsx-Mechanical_D14-Gene_symbol

Paper: PMC13320475 (part 2 of 2)
